Paper: PMC8460760
Gene lists read by software from the paper's tables and supplementary files (Rummagene). Names were converted to human gene symbols, whatever the organism studied; row order is not kept.

Column: fgene-12-671119.nxml--Unnamed_0
Caption: the genes overlapping between the miRNA targets and the differentially expressed genes, we found **3**  miRNAs target top 10 hub genes related to ER stressHSPA5CANXEDEM1P4HBDNAJB9PDIA3PDIA6XBP1ATF6HYOU1
Genes (10): ATF6, CANX, DNAJB9, EDEM1, HSPA5, HYOU1, P4HB, PDIA3, PDIA6, XBP1

Column: Table_1.XLSX-工作表2-PublicID; Table_1.XLSX-工作表2-Gene_Symbol; Table_1.XLSX-工作表2-Ensembl_1
Caption: Click here for additional data file
Genes (12): ANGPT2, CDKN1B, EGFR, EIF4E, FLT1, HIF1A, IGF1R, INSR, MKNK2, SLC2A1, STAT3, TFRC

Column: Table_1.XLSX-工作表2-Ensembl
Caption: Click here for additional data file
Genes (11): ANGPT2, CDKN1B, EGFR, EIF4E, FLT1, HIF1A, IGF1R, INSR, SLC2A1, STAT3, TFRC
